Paper: PMC9349299
Source: Rummagene, which extracts columns of genes from supplementary tables. Genes are given as human symbols even where the study used another organism, and not in the table's order.

Column: 41467_2022_32088_MOESM3_ESM.xlsx-Supplementary_Fig_14-Baseline_Loc; 41467_2022_32088_MOESM3_ESM.xlsx-Supplementary_Fig_14-Dissoc_Loc
Genes (8): BAG6, C3, C5, C7, C9, GPANK1, MSH5, PRB3

Column: 41467_2022_32088_MOESM3_ESM.xlsx-Supplementary_Fig_14-Assoc_Sample_Loc
Genes (6): C12orf57, C2, C4A, C6, C6orf47, CLIC1
